Source: Rummagene, which extracts columns of genes from supplementary tables. Genes are given as human symbols even where the study used another organism, and not in the table's order.

Genes (32): ADRB2 AR CD40LG CDK2 COL1A1 CRP DPP4 DRD2 ERBB3 ESR1 ESR2 F7 HTR2A IGF2 INSR KCNH2 MAPK14 MMP13 MMP3 NOS2 NOS3 NR3C2 PIK3CG PLAT PLAU PTGS1 PTGS2 RUNX2 SCN5A SERPINE1 SLC6A4 THBD
Column: ECAM2021-9933236.nxml--Gene_name
Caption: disease were selected as the main target of EJP in the treatment of T2DM (**Table 2**)  99 genes related to compounds of EJP and T2DMMAPK1MMP1HIF1ASTAT1ERBB2PPARGHMOX1CYP3A4CYP1A2CAV1MYCF3GJA1ICAM1CCL2SELEVCAM1CXCL8PRKCBHSPB1TGFB1MGAMIL2PARP1SLC2A4COL3A1CHEK2SPP1IGFBP3PLA2G4AABCC2MTORPPARD

Genes (33): ACHE AKT1 BAX BCL2 BCL2L1 CASP3 CASP8 CAT CDKN1A CTSD CXCL10 DIO1 EGF EGFR FOS IFNG IL10 IL1A JUN MMP2 MPO NFE2L2 ODC1 PON1 PPARA PRKCA RAF1 RB1 SOD1 TNF TP53 VEGFA XDH
Column: ECAM2021-9933236.nxml--Gene_name_1

Genes (33): ABCC2 CAV1 CCL2 CHEK2 COL3A1 CXCL8 CYP1A2 CYP3A4 ERBB2 F3 GJA1 HIF1A HMOX1 HSPB1 ICAM1 IGFBP3 IL2 MAPK1 MGAM MMP1 MTOR MYC PARP1 PLA2G4A PPARD PPARG PRKCB SELE SLC2A4 SPP1 STAT1 TGFB1 VCAM1
Column: ECAM2021-9933236.nxml--Gene_name_2

Paper: PMC8328705
